Paper: PMC5353876
Gene lists read by software from the paper's tables and supplementary files (Rummagene). Names were converted to human gene symbols, whatever the organism studied; row order is not kept.

Column: 12918_2017_417_MOESM2_ESM.xlsx-HDF_senescene_network-Gene_A
Genes (65): PRKCZ, EEF1D, ITGA4, SNAP25, ITGB1, GRAMD2B, LTBP4, DPYSL2, DSP, CDKN1B, LDOC1, RXRA, GHR, EIF3E, CEBPG, COX17, CDKN1A, CTDSP2, TNFAIP3, DYSF, BCL3, TRIM5, CCND2, LPXN, ROR2, EPM2AIP1, PPARG, SPRY1, AR, ANKRD1, CDK6, S100A10, ITGA2, GADD45A, RAB3IL1, FN1, ATP7B, MRPL11, TPT1, SPRY2, SMC3, NSF, ATOX1, AURKA, ATF4, FHL3, RUNX1T1, ISG15, SERPINF1, ITGB5, MAGED1, CCNE1, CDC14A, PTEN, ELN, PRNP, TGFB2, HCLS1, SGCG, FLNA, CCND1, IFIT1, PDGFRA, CCND3, IL1A

Column: 12918_2017_417_MOESM2_ESM.xlsx-HDF_senescene_network-Gene_B
Genes (75): CDK6, CRABP2, CCNB1IP1, SLC16A9, HSPB7, RXRA, PLEKHH2, FILIP1, MXD4, CDKN1B, TSC22D1, SATB2, BATF3, SH2D4A, STAT1, DPYSL3, ATP7B, FLNA, P4HA2, CDCA3, KIAA1191, USP18, IFIT3, TPT1, PTPN1, EIF3E, JUP, TGFB1I1, PDGFC, CTDSP2, GADD45A, GABBR2, PPP1CC, ANGPTL4, SPRY2, MAF, MYPN, LOX, EPM2AIP1, DYSF, KATNAL1, RNF14, FRMD8, MAGED1, LDOC1, PGCKA1, TRIM6, GLRX, CEBPG, TPX2, TACC3, TGM2, PIMREG, CCNB2, PARD6G, DNAJB6, NOP53, IER3, KIF20A, TRIB3, LPXN, NDN, SHFL, NR1H3, FBXW7, CDKN1A, BAG3, TGFBR3, GATA2, RNF11, AHNAK, UCHL1, CDKN2B, ITGB1, VAMP2

Column: 12918_2017_417_MOESM2_ESM.xlsx-MSC_senescence_network-Gene_A
Genes (20): CCNB1, FOS, BUB1, CENPE, NRG1, ESR1, DYRK1A, NEK6, SCNN1G, REPS2, GSK3B, BUB1B, SMAD3, PKD1, AKT2, PRC1, CDK6, SOX6, IKZF1, BCL2

Column: 12918_2017_417_MOESM2_ESM.xlsx-MSC_senescence_network-Gene_B
Genes (22): PHYHIP, CENPK, HSD17B14, SMAD3, SQSTM1, CDKN2B, CENPE, BUB1B, RGS7, AXIN2, NEDD4L, NEK6, GSK3B, BCL2L11, EPN1, NUF2, PTCH1, PSMA3, KIF4A, PGR, LIMK1, KNL1

Column: 12918_2017_417_MOESM2_ESM.xlsx-Cancer_progression_network-Gene_A
Genes (24): TPM1, GRB10, SPRY2, MMP1, FN1, CTSZ, RBPMS, KRT8, DPYSL2, ACTN1, PLAU, MMP2, MMP9, INSR, COL1A1, PPP1CB, ERBB3, NEFL, QKI, CCND1, ESR1, CYBA, SERPINE1, KRT2

Column: 12918_2017_417_MOESM2_ESM.xlsx-Cancer_progression_network-Gene_B
Genes (24): PRDM2, PPP1CB, TIMP1, NME7, PLAU, INSR, KRT19, FYN, RGS4, PLAUR, TPM4, FN1, DPYSL3, RBPMS, ESR1, RHOBTB3, THBS1, CLU, KRT18, NRG1, PPP1R3C, IGFBP3, IRS2, MID2

Column: 12918_2017_417_MOESM2_ESM.xlsx-HDF_senescence_node_info-geneSymbol
Genes (122): LPXN, CDK6, PRKCZ, MAGED1, ATP7B, TGFBR3, PTPN1, PDGFRA, CCNB2, USP18, HSPB7, RAB3IL1, HCLS1, STAT1, GABBR2, TRIB3, SH2D4A, ANKRD1, CDCA3, ANGPTL4, EEF1D, CCND3, BCL3, AHNAK, RUNX1T1, COX17, TPT1, BAG3, FHL3, DPYSL3, PDGFC, DNAJB6, CDKN2B, IFIT3, CCNE1, PGCKA1, NOP53, SHFL, LDOC1, EIF3E, CEBPG, FBXW7, FN1, AURKA, IFIT1, SMC3, ELN, KATNAL1, CDKN1A, CDC14A, SGCG, SPRY2, TPX2, NR1H3, KIF20A, LTBP4, ISG15, TGM2, MRPL11, GHR, ITGB1, FRMD8, RNF11, GATA2, FLNA, EPM2AIP1, RXRA, CCNB1IP1, DSP, RNF14, TNFAIP3, GLRX, ITGA4, ATF4, DYSF, S100A10, JUP, NDN, TRIM6, VAMP2, PIMREG, CCND2, PARD6G, PLEKHH2, DPYSL2, P4HA2, IER3, PPP1CC, MYPN, IL1A, FILIP1, UCHL1, SPRY1, CTDSP2, PTEN, AR, TSC22D1, ATOX1, PPARG, CRABP2, TGFB1I1, GRAMD2B, LOX, BATF3, SLC16A9, CCND1, NSF, TGFB2, KIAA1191, ITGA2, PRNP, TRIM5, SERPINF1, TACC3, MXD4, GADD45A, SNAP25, ROR2, SATB2, MAF, CDKN1B, ITGB5

Column: 12918_2017_417_MOESM2_ESM.xlsx-MSC_senescence_node_info-geneSymbol
Genes (37): CENPE, AXIN2, DYRK1A, CENPK, EPN1, BCL2L11, CCNB1, KNL1, BCL2, PTCH1, NRG1, HSD17B14, PHYHIP, AKT2, NUF2, BUB1, SOX6, FOS, IKZF1, PRC1, NEDD4L, CDKN2B, SCNN1G, ESR1, SQSTM1, NEK6, KIF4A, PSMA3, RGS7, PKD1, REPS2, PGR, GSK3B, LIMK1, CDK6, SMAD3, BUB1B

Column: 12918_2017_417_MOESM2_ESM.xlsx-Cancer_progression_node_info-geneSymbol
Genes (42): NEFL, COL1A1, THBS1, TPM4, NME7, TPM1, QKI, CCND1, DPYSL2, MID2, PLAU, MMP1, IRS2, CYBA, RGS4, RHOBTB3, ESR1, SERPINE1, FYN, RBPMS, FN1, KRT2, KRT8, KRT18, PLAUR, ACTN1, DPYSL3, TIMP1, INSR, ERBB3, PPP1R3C, KRT19, NRG1, MMP2, CLU, SPRY2, PPP1CB, PRDM2, IGFBP3, GRB10, CTSZ, MMP9
